Paper: PMC10604446 (part 1 of 13)
Gene lists read by software from the paper's tables and supplementary files (Rummagene). Names were converted to human gene symbols, whatever the organism studied; row order is not kept.

Column: 12864_2023_9756_MOESM10_ESM.xlsx-S55_HNSC_Young-GENEID
Caption: Supplementary Material 10
Genes (2461): A2M, A2ML1, ABCA4, ABCA6, ABCA8, ABCA9, ABCB4, ABCC5, ABCC6, ABCC9, ABI3BP, ABL2, ABLIM2, ABLIM3, ACAA2, ACACB, ACADM, ACADS, ACADSB, ACADVL, ACAN, ACAT1, ACER1, ACHE, ACKR1, ACKR3, ACO2, ACOT7, ACOX2, ACP3, ACP5, ACSL1, ACSM3, ACSS3, ACTA1, ACTG2, ACTL6A, ACTN1, ACTN2, ACVR1C, ACYP2, ADA, ADAM12, ADAM19, ADAM33, ADAM8, ADAMDEC1, ADAMTS1, ADAMTS12, ADAMTS14, ADAMTS2, ADAMTS6, ADAMTS7, ADAMTS9, ADAMTSL2, ADAMTSL3, ADCY1, ADCY2, ADCYAP1R1, ADD2, ADGRD1, ADGRE1, ADGRE2, ADGRF1, ADH7, ADHFE1, ADORA1, ADPRHL1, ADSS1, ADTRP, AFAP1L2, AGBL2, AGFG2, AGL, AGR2, AGRN, AGT, AGTRAP, AIF1L, AIM2, AJAP1, AJUBA, AK1, AK3, AKAP1, AKAP19, AKAP5, AKAP6, AKR1C1, AKR1E2, AKTIP, ALDH1A1, ALDH1A2, ALDH1A3, ALDH1L1, ALDH2, ALDH3A1, ALDH3A2, ALDH3B1, ALDH4A1, ALDH5A1, ALDH6A1, ALDH9A1, ALG3, ALKBH7, ALOX12, ALPK2, ALPK3, AMACR, AMIGO1, AMIGO2, AMOT, AMPD1, AMTN, ANG, ANGPT1, ANGPTL1, ANK1, ANK2, ANK3, ANKLE1, ANKRD1, ANKRD2, ANKRD23, ANKRD35, ANKRD37, ANLN, ANO1, ANTXR2, ANXA1, ANXA6, ANXA9, AOC3, AOX1, AP1S2, APBA2, APBB1, APC2, APCDD1L, APLN, APOBEC2, APOC1, APOD, APOL1, APOLD1, APP, APPL1, AQP1, AQP3, AQP5, AQP9, AR, ARC, ARFGEF3, ARG2, ARHGAP11A, ARHGAP20, ARHGAP33, ARHGAP6, ARHGEF10L, ARHGEF15, ARHGEF39, ARHGEF6, ARID3A, ARL6IP5, ARMCX1, ARMCX3, ARPC1B, ARPP21, ARSG, ARSJ, ARSL, ARTN, ASAH1, ASAP3, ASB16, ASB2, ASB5, ASB8, ASF1B, ASPG, ASPHD2, ASPM, ASPN, ASPNAT, ASPRV1, ATAD2, ATAD5, ATF3, ATL1, ATOH8, ATP13A4, ATP1A2, ATP1B4, ATP2A1, ATP2A2, ATP2A3, ATP5F1A, ATP6V0A4, ATP6V0E2, ATP6V1B1, ATP7B, ATP8A1, ATP8A2, ATP8B3, ATPAF1, AUNIP, AURKA, AURKB, AXL, AZGP1, B3GNT4, B3GNT7, B4GALNT1, B4GALNT2, BAIAP2L2, BAMBI, BARX2, BASP1, BATF2, BCAS1, BCAS4, BCAT1, BCKDHB, BCL2L2-PABPN1, BEND6, BEND7, BEST3, BEX4, BFSP1, BICDL2, BIN1, BIRC5, BLACAT1, BLM, BLNK, BLOC1S3, BMERB1, BMP1, BMP8B, BNC1, BOC, BORA, BRCA1, BRCA2, BRIP1, BSPRY, BST2, BTBD1, BTC, BTG2, BUB1, BUB1B, C10orf143, C10orf71, C11orf71, C11orf96, C12orf75, C15orf62, C16orf86, C17orf107, C18orf54, C1QL1, C1QTNF12, C1QTNF6, C1orf115, C1orf116, C1orf210, C2, C21orf58, C2CD4C, C3orf18, C4orf54, C5orf34, C6orf141, C7, CA13, CA3, CA9, CAB39L, CABYR, CACNA1B, CACNA1S, CACNA2D1, CACNA2D2, CACNA2D3, CACNB1, CACNG1, CADM3, CADPS2, CALB1, CALCOCO1, CALHM5, CALHM6, CALU, CAMK2A, CAMK2B, CAMK2N2, CAND2, CAP2, CAPN12, CAPN14, CAPN3, CAPN5, CARD11, CARNS1, CASP14, CASQ2, CASTOR2, CAT, CAV1, CAV3, CAVIN2, CAVIN3, CAVIN4, CBLB, CBX2, CBX7, CCDC14, CCDC150, CCDC24, CCDC69, CCDC77, CCDC78, CCDC87, CCDC9B, CCL11, CCL2, CCL20, CCL28, CCL5, CCM2L, CCN4, CCN5, CCN6, CCNA1, CCNA2, CCNB1, CCNB2, CCNE1, CCNE2, CCNF, CCNG1, CCNP, CCR8, CCSAP, CCT6B, CD1C, CD200R1, CD24, CD276, CD302, CD34, CD36, CD55, CD68, CD70, CD80, CD99L2, CDC20, CDC25B, CDC25C, CDC45, CDC6, CDC7, CDCA2, CDCA3, CDCA4, CDCA5, CDCA7, CDCA7L, CDCA8, CDH11, CDH15, CDH24, CDH26, CDH3, CDK1, CDK5R1, CDK6, CDKN2A, CDKN2AIP, CDKN3, CDR2L, CDT1, CDYL2, CEACAM1, CEACAM19, CEACAM5, CEACAM6, CELSR3, CENPA, CENPE, CENPF, CENPI, CENPK, CENPL, CENPM, CENPN, CENPO, CEP131, CEP19, CEP55, CEP72, CEP85L, CERCAM, CES2, CFAP251, CFAP57, CFD, CFL2, CFP, CGAS, CGN, CGNL1, CGREF1, CH25H, CHAC1, CHADL, CHAF1A, CHAF1B, CHCHD10, CHDH, CHEK1, CHI3L2, CHIT1, CHN1, CHPT1, CHRDL1, CHRDL2, CHRNB1, CHRNB4, CHST11, CHST15, CHST2, CHST7, CHSY3, CHTF18, CILP, CILP2, CIP2A, CIPC, CISH, CIT, CKAP2, CKAP2L, CKM, CKMT2, CKS1B, CKS2, CLCA4, CLCN4, CLDN10, CLDN11, CLDN17, CLDN23, CLDN4, CLDN5, CLDN7, CLDN8, CLEC10A, CLEC11A, CLEC12A, CLEC14A, CLEC3B, CLEC7A, CLIC3, CLIC5, CLMB, CLMP, CLSPN, CLTCL1, CLU, CLYBL, CMPK2, CMYA5, CNGA1, CNGB1, CNIH2, CNN1, CNTFR, CNTN1, CNTNAP2, CNTRL, COBL, COL10A1, COL11A1, COL12A1, COL13A1, COL14A1, COL16A1, COL17A1, COL1A1, COL1A2, COL22A1, COL27A1, COL2A1, COL3A1, COL4A1, COL4A2, COL4A3, COL4A5, COL4A6, COL5A1, COL5A2, COL5A3, COL6A1, COL6A2, COL6A3, COL7A1, COL8A1, COL8A2, COLGALT1, COQ10A, COQ8A, COQ9, CORO6, COX4I2, COX5A, COX6A2, COX6B2, COX7A1, COX7C, COXFA4, CPA6, CPAMD8, CPAP, CPEB3, CPEB4, CPED1, CPNE7, CRACDL, CRACR2B, CRAT, CRBN, CREG2, CRISP3, CRNN, CRTAC1, CRY2, CRYAB, CRYBG2, CRYL1, CRYM, CSAG1, CSF2, CSMD2, CSPG4, CSRNP1, CSTA, CSTB, CTHRC1, CTLA4, CTSC, CTSF, CTSG, CTSV, CTTN, CTTNBP2, CTXN1, CUTC, CX3CR1, CXCL10, CXCL11, CXCL12, CXCL13, CXCL14, CXCL17, CXCL2, CXCL5, CXCL9, CXCR1, CXCR2, CYP27B1, CYP27C1, CYP2C18, CYP2J2, CYP2U1, CYP3A5, CYP4B1, CYP4V2, CYSLTR1, CYSLTR2, CYSRT1, CYSTM1, CYTL1, DAGLA, DAPK2, DBF4B, DBNDD1, DCAF6, DCBLD1, DCBLD2, DCLK1, DCLRE1B, DDAH1, DDAH2, DDIAS, DDIT4, DDIT4L, DDX11, DDX60, DDX60L, DEFB1, DENND5B, DEPDC1, DEPDC1B, DEPDC7, DEPP1, DEPTOR, DES, DET1, DGCR6, DGKI, DGLUCY, DHCR7, DHDH, DHRS2, DIAPH3, DIRAS1, DIRAS3, DISP2, DKK3, DLAT, DLG2, DLGAP5, DLX1, DLX2, DLX5, DLX6, DMBT1, DMD, DMPK, DMRTA2, DNA2, DNAAF3, DNAH17, DNAH2, DNAH5, DNAJA4, DNAJB5, DNAJC12, DNASE1L3, DNM1, DNMT1, DNMT3B, DOCK3, DOK5, DOK7, DOP1B, DPF1, DPF3, DPT, DRC9, DSC1, DSCAM, DSCC1, DSN1, DTL, DTNA, DTX3L, DUOX1, DUSP1, DUSP2, DUSP26, DUSP28, DUSP3, DUSP5, DUSP9, DYNAP, DYNLT2, DYRK1B, DYSF, DZIP1L, E2F1, E2F7, EBF2, ECH1, ECHDC3, ECM1, ECSCR, ECT2, EDA2R, EDARADD, EDDM13, EDNRB, EEF1A2, EEF1B2, EFHD1, EFNB1, EGF, EGFR, EGLN3, EGR1, EGR3, EHD3, EHF, EIF2AK2, EIF4E3, EIF4EBP3, EIF5A2, ELAPOR1, ELAVL2, ELF4, ELF5, ELFN1, ELFN2, ELOVL6, EMCN, EME1, EML5, EMP1, EN1, EN2, ENDOU, ENKUR, ENO2, ENO3, ENPP4, ENTPD7, ENTREP1, EPB41L3, EPB41L4A, EPDR1, EPHB1, EPHB2, EPHX1, EPHX2, EPM2A, EPS8L1, EPSTI1, ERCC6L, ERVMER34-1, ESCO2, ESM1, ESPNL, ETFDH, ETFRF1, ETNK2, ETV7, EVA1A, EVA1C, EVPL, EXO1, EXOC3L4, EXPH5, EXT1, EYA2, EYA4, F10, F2R, F2RL2, F8, FA2H, FAAH2, FAAP24, FABP3, FABP6, FADD, FADS1, FADS2, FADS3, FADS6, FAM107A, FAM110B, FAM110D, FAM111A, FAM111B, FAM124A, FAM13A, FAM13C, FAM149A, FAM174B, FAM241B, FAM24B, FAM3B, FAM3D, FAM78B, FAM89A, FANCA, FANCB, FANCC, FANCE, FANCG, FANCI, FAP, FAT1, FAXDC2, FBLN5, FBN2, FBXL17, FBXL6, FBXO10, FBXO2, FBXO41, FBXO5, FCER1A, FCGR2A, FCGR3A, FCHO1, FCHO2, FCN1, FEM1A, FEN1, FERMT1, FES, FEZ1, FGD6, FGF13, FGF7, FGFBP3, FGFR4, FGL2, FHAD1, FHIT, FHL1, FHL3, FIBCD1, FILIP1, FIRRM, FITM2, FJX1, FKBP10, FKBP14, FKBP9, FLNC, FLRT2, FLRT3, FMC1, FMNL3, FMO1, FMO2, FMO5, FN1, FN3K, FNDC11, FNDC3B, FNDC4, FNDC5, FOLR3, FOS, FOSB, FOXC1, FOXC2, FOXD1, FOXD2, FOXF2, FOXL1, FOXL2, FOXM1, FOXO4, FOXP3, FOXRED2, FOXS1, FPR3, FRMD3, FRMD5, FRY, FRZB, FSCN1, FSD1L, FST, FSTL3, FTCDNL1, FUNDC2, FUT2, FUT3, FUT6, FXYD5, FYCO1, FZD2, FZD4, FZD6, GABRE, GABRP, GAD1, GADD45A, GADD45B, GADD45G, GAL, GALNS, GALNT12, GALNT16, GALNT18, GALNT5, GALNT6, GAMT, GAS7, GASK1A, GAST, GATM, GBP1, GBP5, GBP6, GCNT3, GCOM1, GDPD2, GDPD3, GFI1, GFRA1, GGT6, GGTA1, GINS1, GINS2, GINS4, GJA1, GJB7, GJC1, GKAP1, GLI3, GLIS1, GLUL, GMDS, GMNN, GMPR, GNA12, GNA14, GNB5, GNE, GNG11, GNG7, GNGT1, GNLY, GOLGA4, GOLGA8A, GOT1, GPAT3, GPC2, GPD1L, GPER1, GPNMB, GPR146, GPR158, GPR161, GPR176, GPR19, GPR39, GPR68, GPR84, GPRASP1, GPRASP2, GPRC5B, GPRC5C, GPRIN1, GPT, GPT2, GPX3, GPX8, GRAMD1B, GRAMD2B, GRB14, GREM1, GREM2, GRHL3, GRIA3, GRIN2D, GRIN3B, GRIP2, GSDME, GSN, GSTM5, GTF2IRD2, GTF2IRD2B, GTSE1, GTSF1, GULP1, GYG1, GYPC, H2AC11, H2AC8, H2BC11, H2BC12, H2BC15, H2BC4, H2BC5, H2BC8, H2BC9, H3C10, H3C4, H3C8, H4C8, H4C9, HADH, HADHB, HAGHL, HAP1, HAPLN1, HASPIN, HAUS8, HBA2, HBB, HBEGF, HELLS, HELZ2, HENMT1, HERC5, HES2, HGF, HHATL, HIBADH, HID1, HIGD1A, HINT3, HJURP, HJV, HKDC1, HLA-A, HLA-B, HLA-F, HLA-G, HLF, HLTF, HMCN2, HMGA2, HMGB3, HMMR, HNMT, HOMER2, HOMER3, HOPX, HOXA1, HOXA10, HOXA11, HOXA7, HOXB13, HOXB6, HOXB7, HOXB9, HOXC10, HOXC11, HOXC13, HOXC4, HOXC6, HOXC8, HOXC9, HOXD10, HOXD11, HOXD13, HOXD8, HOXD9, HPGD, HRC, HROB, HS3ST1, HSD11B2, HSD17B6, HSDL2, HSF2BP, HSPB2, HSPB3, HSPB6, HSPB7, HSPB8, HTR7, HTRA1, HTRA3, IBSP, ICA1, ICA1L, ICAM2, ICAM5, ICOS, ID2, ID4, IDH2, IDO1, IFFO1, IFI27, IFI35, IFI44, IFI44L, IFI6, IFIH1, IFIT1, IFIT2, IFIT3, IFITM1, IGDCC4, IGF2BP1, IGF2BP2, IGF2BP3, IGFBP3, IGFL2, IGFL3, IGSF10, IKZF2, IL11, IL11RA, IL12RB1, IL12RB2, IL17RD, IL18BP, IL1A, IL1B, IL1RN, IL21R, IL24, IL27RA, IL2RA, IL33, IL36A, IL3RA, IL4I1, IL6, IL6ST, IL7R, INHBA, INMT, INPP5J, INSYN1, IP6K3, IQGAP3, IRAG2, IRAK1BP1, IRF7, IRF9, IRX4, ISG15, ISOC1, ITGA1, ITGA11, ITGA2B, ITGA3, ITGA4, ITGA5, ITGA6, ITGA7, ITGA9, ITGAV, ITGB4, ITM2A, ITPKA, ITPR1, ITPR3, JADE2, JAG1, JAM2, JPH1, JPH2, JSRP1, KALRN, KANK3, KAT2B, KAZALD1, KCNAB1, KCNAB3, KCNH3, KCNJ11, KCNJ12, KCNK5, KCNMB1, KCNMB3, KCNN4, KCNQ4, KCNS1, KCP, KCTD6, KHDC1, KHDC1L, KHDRBS3, KIAA0232, KIAA1549L, KIF11, KIF12, KIF14, KIF15, KIF18A, KIF18B, KIF1B, KIF1C, KIF20A, KIF23, KIF24, KIF26B, KIF2C, KIF3C, KIF4A, KIF5C, KIFC1, KIFC2, KIRREL1, KLF2, KLF4, KLF6, KLF7, KLF9, KLHDC1, KLHDC7B, KLHL30, KLHL31, KLHL35, KLHL40, KLHL41, KLHL5, KLHL6, KLK13, KMO, KMT5C, KNL1, KNSTRN, KNTC1, KPLCE, KPNA2, KREMEN2, KRT10, KRT13, KRT23, KRT3, KRT31, KRT4, KRT78, KRT79, KRT81, KRT9, KYNU, L3HYPDH, LAG3, LAMA1, LAMA3, LAMB1, LAMB3, LAMC1, LAMC2, LAMP3, LAMP5, LARGE2, LAYN, LCE1F, LDB2, LDB3, LDHD, LEPR, LETM2, LFNG, LGALS3BP, LGALSL, LGI4, LGR5, LHX1, LHX2, LHX5, LHX6, LIFR, LILRB4, LIMCH1, LIMS2, LIPE, LMCD1, LMO2, LMO7, LMOD1, LMOD2, LMOD3, LMX1B, LNX1, LONRF3, LOX, LOXL2, LPAR3, LPAR6, LPCAT1, LPIN1, LPL, LRAT, LRFN1, LRIG1, LRP12, LRRC15, LRRC2, LRRC20, LRRC3, LRRC39, LRRC8C, LRRK2, LRRN4CL, LTBP1, LTBP2, LTF, LTO1, LUM, LY6E, LY6K, LYPD1, LYPD3, LYRM7, LYRM9, LYVE1, LYZ, LZTS3, M1AP, MAB21L3, MAB21L4, MACC1, MACROD1, MAD2L1, MAFA, MAGEA3, MAGEA4, MAGEA6, MAGI1, MAL, MALL, MAML3, MAMSTR, MAN1C1, MANSC1, MAOB, MAP1LC3A, MAP2K6, MAP3K20, MAP3K7CL, MAP3K8, MAP4K2, MAP7D2, MAPK12, MAPK15, MAPK8IP1, MAPKAPK3, MAPRE2, MAPT, MARCHF3, MARCKSL1, MARVELD1, MAST1, MASTL, MATN3, MB, MB21D2, MC1R, MCF2L, MCM10, MCM2, MCM3, MCM4, MCM5, MCM6, MCM7, MDH1, ME3, MEDAG, MEF2C, MEFV, MEI1, MEIS2, MELK, MELTF, MEOX1, MEOX2, MFAP2, MFAP4, MGAT4A, MGAT5B, MGLL, MGME1, MGP, MGST2, MICAL2, MICB, MINDY1, MITF, MKI67, MKNK2, MKRN2OS, MLIP, MLPH, MLYCD, MMP1, MMP10, MMP11, MMP12, MMP13, MMP14, MMP17, MMP19, MMP28, MMP3, MMP9, MMRN1, MMS22L, MND1, MNMIP1, MOB3B, MOK, MORN3, MPC1, MPDZ, MPP3, MPP7, MPV17L, MPZ, MRAS, MRGBP, MROH8, MSH5, MSI1, MSLN, MSN, MSRA, MSRB3, MSS51, MST1R, MT1M, MTARC1, MTARC2, MTBP, MTFR1L, MTFR2, MTHFD1L, MTIF3, MTLN, MTMR10, MTURN, MUC12, MUC15, MUC21, MUCL1, MX1, MX2, MXRA5, MYBL1, MYBL2, MYBPC1, MYBPC2, MYF6, MYH10, MYH11, MYH14, MYH2, MYH7, MYH7B, MYL1, MYL11, MYL2, MYL5, MYL6B, MYLK4, MYO10, MYO18A, MYO18B, MYO1B, MYO1G, MYO3B, MYO5A, MYO5B, MYO5C, MYO7A, MYO7B, MYOM1, MYOM2, MYOM3, MYOT, MYOZ1, MYOZ2, MYOZ3, MYPN, MYZAP, N4BP3, NAAA, NAALADL2, NAGS, NAT14, NATD1, NBEA, NCAPD2, NCAPG, NCAPG2, NCAPH, NCCRP1, NCF2, NCOA7, NDC80, NDE1, NDNF, NDRG1, NDRG2, NDRG4, NDUFA3, NDUFA5, NDUFC1, NDUFS1, NDUFS7, NEB, NEBL, NEFL, NEIL3, NEK2, NELL2, NEMP1, NEMP2, NES, NETO2, NEURL1, NEXN, NFE2L3, NFIA, NFIB, NFIC, NFIX, NGF, NID1, NID2, NIPAL1, NIPSNAP2, NKD2, NKX3-1, NLGN4X, NLRC5, NLRP10, NLRP7, NMB, NMRK2, NNAT, NNMT, NNT, NOS1, NOS2, NOSTRIN, NOTUM, NOX4, NPDC1, NPIPB5, NPNT, NPR1, NPW, NR3C2, NR4A1, NR4A2, NR4A3, NRAP, NRBP2, NREP, NRG1, NRIP2, NRIP3, NRM, NSUN7, NT5E, NTM, NUCB2, NUDT11, NUDT12, NUDT4, NUF2, NUP62CL, NUSAP1, NXPH3, NXPH4, OAS2, OAS3, OASL, OAT, OBSCN, OCIAD2, OCLN, OGN, OIP5, OLFM2, OLFML2A, OLR1, ONECUT2, OPN3, ORC1, ORC6, OSR1, OSR2, P2RX6, P2RY2, P3H1, P3H2, P3H4, P4HA1, P4HA2, P4HA3, PABPC1L, PACSIN3, PADI1, PADI2, PADI3, PAEP, PAG1, PAIP2B, PALM, PALMD, PAPLN, PAQR4, PAQR8, PARP12, PARP14, PARP9, PARVB, PATL2, PAX5, PAX9, PBX1, PBX4, PCBD2, PCCA, PCDH1, PCDHB4, PCDHB9, PCDHGB1, PCDHGC5, PCED1B, PCLAF, PCNT, PCP4L1, PCSK9, PDCD1LG2, PDCD4, PDE1A, PDE1B, PDE2A, PDE4B, PDE4C, PDE4D, PDE4DIP, PDE7A, PDE7B, PDE8B, PDGFD, PDGFRB, PDHB, PDIA4, PDIA5, PDK2, PDK4, PDLIM2, PDLIM3, PDLIM5, PDPN, PDZD7, PDZRN3, PEBP1, PEG3, PER2, PERM1, PFKFB4, PFKM, PGCKA1, PGD, PGF, PGM1, PGM5, PGPEP1, PHF24, PHKA1, PHKB, PHKG1, PHLDB2, PHOSPHO1, PHYH, PHYHIP, PIEZO2, PIF1, PIGR, PIK3CD, PIK3R1, PILRA, PILRB, PIMREG, PINK1, PIP5K1B, PIP5KL1, PIPOX, PITX1, PITX2, PKIA, PKIG, PKMYT1, PKNOX2, PLA2G2A, PLA2G4C, PLA2G7, PLAAT1, PLAAT3, PLAC1, PLAC9, PLAG1, PLAU, PLCB4, PLCD4, PLCL1, PLCL2, PLCXD2, PLD6, PLEK2, PLEKHA6, PLEKHA7, PLEKHB1, PLEKHG4, PLEKHG4B, PLIN2, PLIN4, PLIN5, PLK1, PLK4, PLLP, PLN, PLOD1, PLOD2, PLOD3, PLPP3, PLPP4, PLPP7, PLS1, PLXNA1, PMEL, PMEPA1, PMFBP1, PNCK, PNPLA2, PNPLA3, PNPLA7, PODN, POGLUT2, POLA2, POLD1, POLE2, POLQ, PON3, POPDC1, POPDC2, POSTN, POU2F2, POU3F1, POU5F1, POU6F1, PPARG, PPARGC1A, PPFIA1, PPFIA4, PPIL6, PPL, PPM1K, PPM1L, PPM1N, PPP1R12B, PPP1R14A, PPP1R1B, PPP1R27, PPP1R3B, PPP1R3C, PPP1R3F, PPP2R3B, PPP4R4, PRADC1, PRAME, PRC1, PRDX2, PRELID3A, PREX2, PRF1, PRIM2, PRKAA2, PRKAB2, PRKACB, PRKAG3, PRKCQ, PRKG1, PRKN, PRNP, PROB1, PROC, PROCR, PRR11, PRR15L, PRR5L, PRSS27, PRSS53, PRUNE2, PRX, PSCA, PSMB9, PSMC3IP, PSORS1C1, PSRC1, PTGDS, PTGER3, PTGER4, PTGES3L, PTGFR, PTGFRN, PTGIS, PTHLH, PTK7, PTN, PTP4A3, PTPN7, PTPRH, PTPRK, PTPRN, PTPRN2, PTTG1, PTX3, PWWP3B, PXDN, PXYLP1, PYGL, PYGM, PYGO1, QSOX2, RAB11FIP1, RAB25, RAB31, RAB3B, RAB42, RAC2, RAC3, RACGAP1, RAD51, RAD51AP1, RAD54B, RAD54L, RAD9A, RAET1E, RAG1, RAI14, RAI2, RALGAPA2, RAMP2, RAMP3, RAPSN, RASD1, RASD2, RASGEF1A, RASGRF1, RASL11A, RASL11B, RASL12, RBKS, RBM20, RBM24, RBM47, RBMS3, RBP1, RBP7, RBPMS, RBPMS2, RCAN2, RCN3, RCOR2, RCSD1, RDH16, RECK, RECQL4, RELN, RERG, RETREG1, RFC4, RFC5, RFLNB, RFWD3, RGMA, RGS16, RGS2, RGS4, RHBDL1, RHBDL3, RHCG, RHEBL1, RHEX, RHOF, RHOJ, RHOQ, RHOU, RIBC2, RIC3, RIGI, RILP, RIMS2, RIPOR3, RMI2, RMND5B, RNASE10, RNASEH2A, RND1, RNF115, RNF123, RNF125, RNF150, RNF157, RNF180, RNF225, ROBO2, ROR2, RORA, RORC, RPE65, RPL14, RPL29, RPL39L, RPL3L, RPP14, RPS6KL1, RPTN, RPUSD4, RRAD, RRAGD, RRM2, RSAD1, RSAD2, RSPO3, RTN2, RTN4R, RTP4, RTTN, RUMY1, RUMY2, RUNDC3A, RUNX3, RYR1, S100A1, S100A14, S100A7A, S100B, S1PR1, S1PR5, SALL1, SALL4, SAMD4A, SAMD5, SAMD9L, SAR1B, SASH1, SATB1, SCARA5, SCEL, SCG5, SCHIP1, SCIN, SCN1B, SCN2B, SCN3B, SCN4A, SCN8A, SCNN1B, SCNN1D, SCRN1, SCUBE3, SDHD, SDK1, SDK2, SEC61G, SECISBP2L, SELENBP1, SELENOK, SEMA3G, SEMA4F, SEMA5B, SEMA6C, SEPTIN3, SERINC2, SERPINB1, SERPINB11, SERPINB13, SERPINB2, SERPINB6, SERPINE1, SERPINE2, SERPINF1, SERPINH1, SESN1, SETMAR, SFRP1, SFXN3, SGCA, SGCB, SGCD, SGCG, SGIP1, SGO1, SGO2, SH2B2, SH2D2A, SH2D5, SH3BGR, SH3BGRL2, SH3GL3, SH3YL1, SHANK2, SHCBP1, SHFL, SHISA4, SHISAL1, SHOC1, SHOX2, SHROOM3, SIAE, SIAH1, SIDT1, SIGLEC12, SIRPB2, SIRT2, SIX1, SKA1, SKA3, SKP2, SLAIN1, SLAMF8, SLAMF9, SLC11A1, SLC12A2, SLC13A4, SLC13A5, SLC15A2, SLC15A3, SLC16A1, SLC16A11, SLC16A4, SLC16A6, SLC16A7, SLC16A9, SLC17A9, SLC19A1, SLC19A2, SLC1A1, SLC1A4, SLC24A2, SLC25A12, SLC25A20, SLC25A23, SLC25A25, SLC25A34, SLC25A4, SLC25A42, SLC26A6, SLC26A9, SLC28A3, SLC29A2, SLC2A1, SLC2A10, SLC2A4, SLC2A5, SLC2A6, SLC37A1, SLC38A5, SLC38A7, SLC39A4, SLC3A2, SLC43A1, SLC44A3, SLC44A4, SLC47A1, SLC47A2, SLC4A3, SLC4A8, SLC52A1, SLC5A12, SLC68A1, SLC6A2, SLC7A11, SLC7A5, SLC7A7, SLC7A8, SLC9A3, SLCO1B3, SLCO5A1, SLFN12L, SLN, SLURP1, SMAD9, SMAGP, SMARCD3, SMC2, SMC4, SMCO2, SMDT1, SMIM10L2A, SMIM5, SMPX, SMYD1, SNAI2, SNAI3, SNAPC1, SNED1, SNRPN, SNTA1, SNTB1, SNX10, SNX21, SNX31, SOBP, SOCS1, SOCS3, SOD3, SORBS1, SORBS2, SORCS2, SORT1, SOWAHB, SOX11, SOX12, SOX17, SP110, SP140, SPAG16, SPAG5, SPARC, SPARCL1, SPATA18, SPATA6, SPC24, SPC25, SPEG, SPINDOC, SPINK5, SPINK7, SPNS2, SPOCD1, SPP1, SPRR3, SPRY1, SPRY2, SPRY4, SPTB, SPTSSB, SQLE, SRL, SRPK3, SSBP2, SSPN, ST3GAL3, ST3GAL4, ST6GALNAC1, STAC3, STAG3, STARD4, STAT1, STAT2, STAT4, STAU2, STBD1, STC2, STEAP1B, STIL, STK39, STMN1, STON2, STRA6, STRADB, STX1A, STYXL2, SUCLA2, SUCLG2, SUGCT, SULF1, SULF2, SULT1E1, SULT2B1, SVEP1, SVIL, SVIP, SYCP2, SYDE2, SYNC, SYNDIG1, SYNE1, SYNGR1, SYNGR3, SYNM, SYNPO, SYNPO2, SYNPO2L, SYPL2, SYT1, SYT7, SYTL2, SYTL4, SYTL5, TACC2, TACC3, TAMALIN, TAP1, TAP2, TBC1D31, TBX15, TBX2, TBX3, TC2N, TCAIM, TCAP, TCEA3, TCEAL7, TCF19, TCHH, TCN1, TCP11L2, TDO2, TDRD3, TDRD5, TDRD6, TEC, TEDC1, TEDC2, TEK, TENM2, TENM3, TENT5C, TESC, TESMIN, TF, TFAP2E, TFCP2L1, TFF3, TFPI2, TFR2, TFRC, TGFB1, TGFBI, TGFBR3, TGM1, TGM3, TGM5, TH, THBS2, THBS4, THRB, THSD1, THSD4, THY1, TICRR, TIGIT, TIMELESS, TIPE1, TIPE3, TJP3, TK1, TLCD4, TLE2, TLR2, TLR6, TM4SF19, TM6SF1, TM7SF2, TMC5, TMC7, TMC8, TMED3, TMEM120A, TMEM125, TMEM132A, TMEM138, TMEM143, TMEM150B, TMEM163, TMEM170B, TMEM182, TMEM200A, TMEM200B, TMEM217, TMEM220, TMEM229B, TMEM26, TMEM38A, TMEM38B, TMEM40, TMEM44, TMEM45B, TMEM47, TMEM52, TMEM67, TMEM88, TMEM8B, TMEM92, TMOD1, TMPRSS11B, TMT1A, TNC, TNFAIP3, TNFRSF11A, TNFRSF19, TNFRSF9, TNFSF10, TNFSF11, TNFSF13, TNFSF4, TNIP3, TNN, TNNC1, TNNC2, TNNI1, TNNI2, TNNT1, TNNT3, TNS1, TNS2, TNXB, TOGARAM2, TONSL, TOP1MT, TOP2A, TOPBP1, TOX, TOX2, TP53INP2, TP63, TP73, TPBG, TPCN2, TPD52L1, TPM1, TPM2, TPM3, TPRG1, TPST1, TPT1, TPX2, TRABD2A, TRAF1, TRAIP, TRAK1, TRAM2, TRDN, TREM1, TREM2, TRIB3, TRIL, TRIM36, TRIM46, TRIM54, TRIM59, TRIM63, TRIM7, TRIM72, TRIP10, TRIP13, TRMT9B, TRNP1, TROAP, TRPM2, TRPV3, TRPV6, TSHZ3, TSKS, TSPAN10, TSPAN12, TSPAN6, TSSK6, TTC9, TTK, TTN, TTYH1, TTYH3, TUB, TUBB3, TXLNB, TXNIP, TYMP, TYMS, UACA, UBE2C, UBE2D4, UBE2L6, UBE2QL1, UBE2S, UBE2T, UBL3, UBR3, UBXN7, UCN2, UCP3, UGP2, UHRF1, ULBP2, UNC45B, UQCC5, UQCRC2, UQCRFS1, USB1, USHBP1, USO1, USP13, USP18, USP2, VAMP5, VAV2, VCAN, VDAC3, VEGFC, VILL, VIT, VMO1, VOPP1, VSIG1, VSIG10L, VSIG2, VSIG8, VWA2, VWA5A, VWA8, VWF, WARS1, WDHD1, WDR31, WDR53, WDR54, WDR76, WFDC1, WFDC2, WNT10B, WNT2, WNT2B, WNT7A, WNT7B, XAF1, XIRP1, XIRP2, XKR9, XPR1, XRCC2, XRCC3, XXYLT1, YBX3, YEATS2, YJEFN3, ZAN, ZBP1, ZBTB18, ZBTB32, ZBTB47, ZCCHC24, ZDHHC2, ZEB1, ZFP36, ZFP41, ZFP92, ZFPM2, ZG16B, ZGRF1, ZIC2, ZIC5, ZNF106, ZNF114, ZNF135, ZNF185, ZNF25, ZNF281, ZNF331, ZNF367, ZNF385D, ZNF415, ZNF423, ZNF429, ZNF43, ZNF433, ZNF469, ZNF471, ZNF568, ZNF572, ZNF618, ZNF626, ZNF677, ZNF695, ZNF704, ZNF707, ZNF774, ZNF844, ZNF853, ZSCAN18, ZWINT, ZYG11B

Column: 12864_2023_9756_MOESM10_ESM.xlsx-S60_BRCA_Young-GENEID
Caption: Supplementary Material 10
Genes (1266): AASS, ABCA1, ABCA10, ABCA5, ABCA6, ABCA8, ABCA9, ABCB1, ABCC6, ABCC9, ABCD2, ABCG2, ABHD6, ABI3BP, ABLIM1, ABLIM3, ABTB3, ACACB, ACADL, ACADS, ACKR1, ACKR3, ACKR4, ACO1, ACSL1, ACSL4, ACSM3, ACSM5, ACSS2, ACSS3, ACTA2, ACTG2, ACVR1C, ADAM33, ADAMTS1, ADAMTS18, ADAMTS5, ADAMTS8, ADAMTS9, ADAMTSL4, ADCY4, ADCY5, ADCYAP1R1, ADD3, ADGRA2, ADGRD1, ADGRF5, ADGRL2, ADGRL3, ADGRL4, ADH1B, ADH1C, ADHFE1, ADIPOQ, ADM, ADRA2A, ADRB2, AFAP1L1, AFF2, AGPAT2, AHNAK, AIFM2, AK4, AK5, AKAP12, AKAP19, AKAP6, AKR1C1, AKR1C2, AKR1C3, ALB, ALDH1A1, ALDH1A2, ALDH1A3, ALDH1L1, ALDH2, ALDOC, ALPK3, ALX4, AMOTL1, AMOTL2, AMT, AMY2B, ANGPT1, ANGPTL1, ANGPTL2, ANGPTL4, ANK2, ANKDD1A, ANKK1, ANKRD29, ANKRD33B, ANKRD36C, ANKRD53, ANKRD65, ANO6, ANTXR2, ANXA1, AOC2, AOC3, AOX1, APBA1, APBB1IP, APCDD1, APCDD1L, APOLD1, AQP1, AQP7, ARAP3, ARHGAP10, ARHGAP20, ARHGAP24, ARHGAP26, ARHGAP31, ARHGAP42, ARHGAP6, ARHGEF15, ARHGEF28, ARHGEF37, ARHGEF4, ARHGEF40, ARHGEF6, ARID5B, ARK2C, ARL4A, ARRDC3, ASPA, ASPH, ASPNAT, ASTN1, ASXL3, ATF3, ATOH8, ATP13A4, ATP13A5, ATP1A2, ATP1B2, ATP8B4, AVPI1, AVPR1A, AVPR2, B4GALT6, BAALC, BACH2, BANK1, BBOX1, BCHE, BCL6, BHLHE41, BHMT2, BLTP1, BMP2, BMP5, BMP6, BMPER, BMX, BOC, BOK, BRINP1, BTBD8, BTNL9, C16orf89, C19orf12, C1GALT1C1L, C1QTNF1, C1QTNF7, C1orf115, C2CD2, C6, C7, C8orf88, CA3, CAB39L, CACHD1, CACNA1G, CACNA2D1, CACNB4, CADM2, CADM3, CALB2, CALCOCO1, CAMK1, CAPN11, CARD6, CASQ2, CAT, CAV1, CAV2, CAVIN1, CAVIN2, CBLN4, CBX7, CCBE1, CCDC136, CCDC152, CCDC158, CCDC3, CCDC50, CCDC69, CCDC8, CCDC80, CCDC82, CCDC85A, CCL14, CCL21, CCL28, CCM2L, CCN1, CCND2, CD200, CD209, CD248, CD300LG, CD302, CD34, CD36, CDC14B, CDH13, CDH23, CDH4, CDH5, CDKN1C, CDKN2C, CDNF, CDO1, CEBPA, CELF2, CEP112, CEP68, CERT1, CES1, CETP, CFD, CFH, CFI, CFL2, CGNL1, CH25H, CHD9NB, CHL1, CHRDL1, CHRM1, CHST3, CHST9, CIDEA, CIDEC, CITED1, CKMT2, CLDN11, CLDN19, CLDN5, CLDN8, CLEC14A, CLEC1A, CLEC3B, CLIC5, CLIP4, CLMP, CLXN, CMYA5, CNKSR2, CNN1, CNR1, CNRIP1, CNTFR, CNTNAP3, CNTNAP3B, COBLL1, COL14A1, COL17A1, COL28A1, COL4A6, COL6A6, CORO2B, COX7A1, CPAMD8, CPEB1, CPED1, CPM, CPS1, CRB2, CREB5, CREBRF, CRIM1, CRISPLD1, CRTAC1, CRTAP, CRY2, CRYAB, CRYBG3, CSMD1, CSRNP1, CSRNP3, CSRP1, CTIF, CTNNAL1, CTSG, CTTNBP2, CUBN, CX3CL1, CX3CR1, CXCL12, CXCL2, CYBRD1, CYP11A1, CYP26A1, CYP26B1, CYP2U1, CYP39A1, CYP3A5, CYP46A1, CYRIA, CYYR1, DAAM2, DAB2IP, DCN, DCUN1D3, DDR2, DENND2A, DENND2C, DEPP1, DES, DGAT2, DIAPH2, DIO2, DIPK1A, DIPK2B, DIXDC1, DKK3, DLC1, DLG2, DLK2, DMD, DMGDH, DMRT2, DMTN, DNAAF9, DNAH1, DNAH6, DNAJB4, DNAJC18, DNASE1L3, DOCK11, DPP4, DPT, DPY19L2, DPYD, DPYSL2, DST, DTX1, DUSP1, DUSP6, DYNC2H1, EBF1, EBF2, EBF3, ECEL1, ECHDC1, ECHDC3, ECM2, ECRG4, ECSCR, EDA, EDA2R, EDN1, EDN3, EDNRB, EEPD1, EFEMP1, EFNB3, EGF, EGFL6, EGFLAM, EGFR, EGR1, EGR2, EGR3, EHBP1, EHD2, EHF, EHHADH, EIF3L, EIF4E3, EIF4EBP2, ELMOD3, ELOVL6, EMCN, EMILIN3, EMP1, EMX2, ENPP2, ENPP6, ENTREP1, EOGT, EPAS1, EPB41L2, EPB41L4B, EPDR1, EPHB1, EPM2A, EPS8, ERG, ERRFI1, ESYT1, ETV1, ETV5, EYS, EZH1, F10, F3, F8, FABP4, FADS3, FAM107A, FAM110D, FAM124B, FAM13A, FAM13C, FAM149A, FAM184A, FAM47E, FAM89A, FAT2, FAT4, FAXDC2, FBLN5, FCER1A, FER, FERMT2, FEZ1, FFAR4, FGD4, FGD5, FGF1, FGF2, FGF7, FGL2, FHL1, FHL5, FHOD3, FIGN, FILIP1L, FLNC, FLRT2, FLT4, FMO2, FMOD, FNDC4, FOLR2, FOS, FOSB, FOXN3, FOXO1, FOXP2, FREM1, FTO, FZD4, FZD5, FZD7, G0S2, GABARAPL1, GABRE, GALNT15, GALNT8, GAS2, GBE1, GDF10, GDPD5, GFAP, GFOD1, GFRA2, GGTA1, GHR, GIMAP1, GIMAP5, GIMAP6, GIMAP7, GIMAP8, GIPC2, GLDN, GNAI1, GNAL, GNG11, GNG2, GNG7, GOLGA8A, GOLGA8N, GPAM, GPAT3, GPATCH11, GPC3, GPD1, GPIHBP1, GPLD1, GPM6B, GPR146, GPR34, GPR75, GPRASP1, GPRASP2, GPRC5B, GPX3, GRAMD2B, GREM2, GRIA3, GRIA4, GRIK5, GRIP2, GRK3, GRK5, GSN, GSTM2, GSTM5, GULP1, GYG2, GYPC, HADH, HAP1, HAS3, HBA2, HBB, HCAR1, HCAR2, HGF, HIF3A, HLF, HMCN2, HMGCLL1, HNMT, HOXA10, HOXA3, HOXA4, HOXA5, HOXA7, HOXA9, HPSE2, HRC, HSD11B1, HSD17B11, HSDL2, HSPA12A, HSPA12B, HSPB2, HSPB6, HSPB7, HYAL1, HYCC1, ICAM2, ID4, IFFO2, IGF1, IGF2, IGFBP6, IGIP, IGSF10, IL11RA, IL17RD, IL20RA, IL33, IL6, INKA2, INMT, IQCN, IQSEC3, IRS2, IRX1, IRX6, ISM1, ITGA1, ITGA7, ITGA9, ITGB1BP1, ITIH5, ITM2A, ITPR1, ITPRIPL1, ITSN1, JADE1, JAM2, JAM3, JCHAIN, JPH2, JUN, KALRN, KANK1, KANK3, KAT2B, KCNA1, KCNAB1, KCNB1, KCNC4, KCNH8, KCNIP2, KCNJ2, KCNJ8, KCNMB1, KCTD12, KCTD14, KDR, KIAA1614, KIF26A, KIRREL1, KIT, KL, KLB, KLF15, KLF2, KLF4, KLF6, KLF8, KLF9, KLHDC1, KLHL13, KLHL21, KLHL29, KLHL3, KLHL31, KLHL4, KRT15, KRT5, LAMA1, LAMA2, LAMA3, LAMA4, LAMB3, LAMC3, LARP6, LCA5, LDB2, LDB3, LDHD, LDLRAD2, LEP, LEPR, LGALS12, LGI4, LGR4, LGR6, LHFPL6, LHX6, LIFR, LILRB5, LIMCH1, LIMS2, LIPE, LMO3, LMOD1, LONRF3, LOXL4, LPAR6, LPCAT2, LPL, LRCH2, LRFN5, LRIG3, LRP1, LRP4, LRRC2, LRRC34, LRRN3, LRRN4CL, LTBP4, LURAP1, LUZP2, LYVE1, MAB21L1, MAFF, MAGI1, MAMDC2, MAML2, MAOA, MAOB, MAP1B, MAP2K6, MAP3K20, MAP7D3, MAPK10, MASP2, MATN2, MBNL2, MCAM, MDFIC, ME1, MEDAG, MEIS2, MEOX1, MEOX2, MEST, MET, MFAP4, MFAP5, MGAM2, MGLL, MGST1, MICAL3, MICU3, MID1, MLXIPL, MMD, MME, MMP28, MMRN1, MMRN2, MOB3B, MOCS1, MPDZ, MRAS, MRC1, MRGPRF, MROH8, MSRB3, MT1A, MT1M, MT1X, MTARC1, MTMR10, MTURN, MUC4, MXI1, MYCBP2, MYCT1, MYEOV, MYH11, MYH3, MYH7B, MYLK, MYO16, MYOM1, MYOM2, MYOM3, MYRIP, MYZAP, N4BP2L1, NAALAD2, NACAD, NALCN, NAP1L2, NATD1, NAV2, NBEAL1, NCALD, NCAM1, NDN, NDNF, NDRG2, NECAB1, NECTIN3, NEDD9, NEURL3, NEXN, NFASC, NFAT5, NFIB, NGFR, NHSL2, NIPSNAP3B, NLGN3, NLGN4X, NMB, NMNAT2, NMT2, NNAT, NOTCH4, NOVA1, NOVA2, NPAS3, NPHP3, NPR1, NPR2, NPR3, NPTX1, NR1D2, NR3C1, NR3C2, NR4A1, NR4A3, NR5A2, NRG1, NRG2, NRIP2, NRN1, NSG1, NTF4, NTRK2, NUDT7, OGFRL1, OGN, OLFML1, OR51E1, OSBPL1A, OSR1, OTUD7A, OXGR1, OXTR, P2RY12, P2RY14, P3H2, PAK3, PALM, PALMD, PAMR1, PARD3B, PC, PCCA, PCDH18, PCDH9, PCDHB15, PCDHB4, PCDHGA2, PCDHGA3, PCDHGA9, PCDHGB6, PCDHGB7, PCK1, PCNX1, PCOLCE2, PCSK5, PCYOX1, PCYT1B, PDE11A, PDE1B, PDE1C, PDE2A, PDE3A, PDE3B, PDE5A, PDE7B, PDE8B, PDGFA, PDGFD, PDK4, PDLIM3, PDP2, PDZD2, PDZRN3, PDZRN4, PEAR1, PECAM1, PECR, PELI2, PER1, PER2, PER3, PFKFB1, PFKFB3, PGAP1, PGAP4, PGM1, PGM5, PHKG1, PHLDB1, PHLDB2, PHYHIP, PI15, PI16, PID1, PIGR, PIK3C2G, PIK3R1, PINLYP, PIP5K1B, PIWIL4, PJVK, PKD1L1, PKD2, PKDCC, PKNOX2, PLA2G2A, PLA2G4A, PLA2R1, PLAAT3, PLAAT5, PLAC9, PLAGL1, PLCH2, PLCXD3, PLEKHH2, PLEKHM3, PLIN1, PLIN4, PLN, PLP1, PLPP1, PLPP3, PLPP7, PLPPR4, PLSCR4, PLXNA4, PMEL, PNMA8B, PNPLA2, PNPLA7, POPDC1, POU6F1, PPARA, PPARG, PPARGC1B, PPL, PPM1L, PPP1R12B, PPP1R14A, PPP1R16B, PPP1R1A, PPP2R1B, PPP2R2B, PRDM11, PRDM16, PRDM5, PRDM8, PRELP, PREX2, PRG4, PRICKLE2, PRIMA1, PRKAR2B, PRKCA, PRKD1, PRKN, PRNP, PROS1, PROX1, PRRG3, PRUNE2, PRX, PRXL2A, PTCH1, PTCH2, PTCHD1, PTGDS, PTGER3, PTGER4, PTGFR, PTGIS, PTH1R, PTHLH, PTN, PTPN14, PTPN21, PTPRB, PTPRM, PTPRZ1, PYGL, PYGM, PYROXD2, QKI, RAB3C, RAPGEF3, RARB, RARRES2, RASA3, RASD1, RASGRF2, RASL10A, RASSF6, RASSF9, RBMS2, RBMS3, RBP4, RBP7, RBPMS2, RCAN1, RCBTB2, RDH5, RECK, RELN, RERGL, RETSAT, REV3L, RFTN2, RGCC, RGL1, RGN, RGPD8, RGS17, RGS2, RGS6, RHOJ, RHOQ, RHOU, RIC3, RIMS3, RNASE4, RND3, RNF125, RNF150, RNF157, RNF180, RNF39, ROBO3, ROBO4, RORB, RRAGD, RSPO1, RSPO3, RTL5, RUNDC3B, RUNX1T1, RYR3, S100B, S1PR1, SAA1, SAA2, SAA2-SAA4, SACS, SAMD4A, SAMD5, SASH1, SATB1, SCARA5, SCD, SCGB3A1, SCHIP1, SCN2A, SCN2B, SCN3A, SCN3B, SCN4A, SCN4B, SCN7A, SCN9A, SCRN2, SELENOP, SELP, SEMA3A, SEMA3D, SEMA3G, SEMA5A, SEMA6A, SEMA6D, SERPINF1, SFRP1, SGK1, SGK2, SH3BGRL2, SH3D19, SH3RF2, SH3TC2, SHANK3, SHC3, SHE, SHMT1, SHPRH, SHROOM4, SIK2, SIM1, SIRPA, SKAP2, SLC13A2, SLC14A1, SLC16A11, SLC16A7, SLC17A7, SLC19A3, SLC1A3, SLC1A7, SLC22A3, SLC25A18, SLC25A27, SLC25A34, SLC26A4, SLC27A6, SLC28A3, SLC29A4, SLC2A4, SLC35F3, SLC35G2, SLC4A4, SLC5A1, SLC60A1, SLC9A9, SLIT2, SLIT3, SMAD9, SMIM10, SMIM10L2A, SMIM10L2B, SMIM3, SMYD1, SNCA, SNCG, SNTB2, SOBP, SOCS2, SOCS3, SOD3, SORBS1, SOX17, SOX5, SOX7, SPAAR, SPARCL1, SPINK5, SPRY1, SPRY2, SPTB, SPTBN1, SRL, SRPX, SSPN, ST6GALNAC3, ST6GALNAC6, ST8SIA2, STARD8, STARD9, STAT5A, STAT5B, STBD1, STK32A, STOX2, STS, STX11, STXBP1, STXBP6, SULT1C4, SV2B, SVEP1, SYN2, SYNE1, SYNE3, SYNM, SYNPO, SYNPO2, SYPL2, TACC1, TACR1, TAL1, TAMALIN, TBC1D4, TBX15, TBX18, TCEAL7, TCF7L2, TCP11L2, TDRD10, TEAD1, TEF, TEK, TENM1, TENM2, TENM3, TESC, TF, TFPI, TGFA, TGFBR2, TGFBR3, THRB, THRSP, THSD1, THSD7A, THSD7B, TIMP4, TINAGL1, TIPARP, TK2, TLCD2, TLL1, TLN2, TLR3, TLR4, TM4SF18, TMCC3, TMEM100, TMEM130, TMEM132C, TMEM170B, TMEM178A, TMEM220, TMEM255A, TMEM273, TMEM35A, TMEM37, TMEM47, TMEM71, TMEM88, TMOD1, TMPRSS2, TMT1A, TMTC1, TNFRSF10D, TNFRSF21, TNFSF11, TNNT3, TNS1, TNS2, TNS4, TNXB, TP53AIP1, TP63, TPO, TPPP, TRABD2A, TRABD2B, TRARG1, TRIM2, TRIM29, TRMT9B, TRPC1, TRPC6, TRPM6, TSHZ2, TSPAN3, TSPAN7, TTC28, TTN, TWIST1, TWIST2, TXNIP, TYRO3, UBAP1L, UGP2, USHBP1, USP53, USP6, UTRN, VAT1L, VEGFD, VGLL3, VIM, VIPR1, VIT, VKORC1L1, VLDLR, VSIR, VSTM4, VWCE, VWDE, VWF, WASF3, WDPCP, WDR86, WIF1, WLS, WSCD1, XG, XPNPEP2, YAP1, YPEL4, ZBED3, ZBTB16, ZBTB20, ZC3H12B, ZC3H12C, ZCCHC24, ZDBF2, ZDHHC15, ZEB2, ZFAND5, ZFP36, ZFP36L2, ZFPM2, ZNF106, ZNF154, ZNF334, ZNF366, ZNF385D, ZNF423, ZNF471, ZNF483, ZNF502, ZNF540, ZNF660, ZNF662, ZNF667, ZNF677, ZNF774
